Paper: PMC6664583
Source: Rummagene, which extracts columns of genes from supplementary tables. Genes are given as human symbols even where the study used another organism, and not in the table's order.

Column: 13287_2019_1323_MOESM1_ESM.xlsx-Sheet1-Table_S1_Summary_of_primer_sequences_for_quantitative_real-time_PCR_in_this_study
Caption: using FastStart Universal SRBR Green Master (Roche). Primer sequences are listed in Additional file **1**  Table S1. Summary of primer sequences for quantitative real-time PCR in this study. (XLSX 12 kb)
Genes (24): DPPA2, MUC1, DPPA3, ACTB, NANOG, SOX2, ESRRB, CTNNA2, DSG2, CDX2, TJP1, SOX1, GATA6, DBF4B, ALB, SCAMP5, PAX6, GATA4, TFCP2L1, KLF4, POU5F1, CTNNA1, NOP56, KLF2
